Gene lists read by software from the paper's tables and supplementary files (Rummagene). Names were converted to human gene symbols, whatever the organism studied; row order is not kept.

Genes (1572): ZMYND12, DIO2, ZC3H8, CUX2, SRGAP3, BRAF, FAM114A1, NOMO1, ATOH1, MFN1, RYR2, SETD2, FAT4, PNPLA2, DUSP11, ZFP57, SDAD1, CHERP, KIF1A, FBLL1, RNF17, MUC4, RRM1, ACSS3, HNRNPA2B1, RFFL, ERMAP, BTAF1, ITIH2, DIS3, SGIP1, SPRY4, KCNK2, UNC13B, AQP8, HERC5, ASXL3, RIPK2, ADAMTS9, SLX4IP, CHMP4C, SYNE3, PHOX2B, IGSF9B, MAP2, GAS6, ARHGEF12, FBXW8, NFKB1, STIMATE, RPP38, RGS3, CCDC18, ZSWIM8, FBL, B4GALNT4, FAM13C, CFTR, ADGRD1, UBN2, NLRP12, SUSD1, SLIT2, CD74, ID2, MCCC2, DSEL, ANKRD11, HYAL4, RUBCN, DCHS1, ACTN2, ZC3H18, MAGI1, RPLP0, AOPEP, ASTN2, VPS26C, ZNF700, AMDHD2, SOD1, PRDM5, MTA1, TSHZ1, BRD3, SYCN, PDCD6IP, CFAP210, SH3GL2, VCAN, COL14A1, GJA8, NFE2L2, PRLR, EFR3A, NUTM1, TACC2, TET2, SYNPO2, OR8K1, NXF1, TIMM44, ROBO4, ADIPOR2, ABCA3, ANO5, SMPD1, SCAMP5, FIP1L1, MPG, GPR37L1, ACRBP, PTGS2, NSD1, P3H2, CCR1, LAMA5, BRCC3, PLA2G4A, SERPINE1, MAD1L1, GPR173, RANGAP1, TENM2, LRRC23, ZNF177, CLCN3, SEC14L3, OR1L1, ZNF236, EZR, ZFR2, OR1S2, ZNF407, SERTAD2, SLC24A5, LIN7C, MAP7D1, ID4, SPATA16, MYO10, SLC12A7, ZNF18, AGO1, DMD, URB2, RIMS1, ITGAM, CFAP90, SYT15, RTP1, ZNF235, DYNC1H1, ASB10, CDH10, H2AC11, SPTBN2, HOXC10, TRIP12, LAMA2, TBC1D12, KMT2D, KAT2A, IGF1R, LCT, CDH11, CLDN6, FRMPD2, METTL25, ADCY5, PRSS23, POU2AF1, RBBP5, PRRC2C, UHRF2, TNFRSF11B, NUP210L, IRF4, FRS2, SNX20, LRP1B, NHSL3, PODXL, GAS2L3, TENM3, PALLD, MET, STIL, ZNF638, SERPINB2, ADGRA3, SOHLH1, ITGBL1, ARID2, SCN1A, ZNF33B, F8, COL9A1, CORO1C, HIPK1, H2BC11, NRDC, TNRC6B, HRNR, CNGB3, FIGN, TG, CRTAC1, ESRRB, ATL2, MEAF6, DYNC2H1, PXMP4, ST18, TMEM53, NUAK2, CAPS2, TRPC4, APBA2, SLC27A6, GRM7, PROX1, DNAH7, SLC2A12, IGLL5, KATNIP, HAX1, EPPIN-WFDC6, DAPK1, OR1A1, PCNX2, TANGO6, PLXNA2, PPP1R15A, LRP12, RGPD1, SPG11, ATXN2, CNTNAP5, TASOR, BCL2L14, CTSO, ADAM22, CACNA1C, ATM, RAB11FIP3, CAPN7, CX3CR1, AGAP1, XRCC5, SPEN, TMPRSS13, DZIP1, ZMIZ2, SLC2A14, GNPTAB, CDC5L, PCDHGB4, VWF, NOD2, DENND5B, SMARCC2, AMTN, COL2A1, NEB, TTLL5, CD200, SGO2, RELN, HTT, NRAS, CDH8, CYSLTR2, MVB12A, HKDC1, HDX, ANKRD55, APBA1, SMARCAD1, DIXDC1, CPAMD8, PLCZ1, WNT2, FAM171A1, CAPN2, MEFV, PPP4R3A, OR14I1, ASXL1, ABCA13, EFEMP1, TMEM63B, CC2D1B, GP2, TLR3, ESYT3, OR7C1, PPP6R1, FRMD1, RB1CC1, PCID2, IL36R, MORN4, TSPAN19, MGAM, LTBP2, DOCK2, F13A1, IPO5, ARL5A, DAW1, SHROOM4, NPC1, TTC23, EEA1, QRICH2, BOC, SCG5, ANKRD12, NALCN, GSK3B, CDK5RAP2, TUT7, CBLB, FUBP3, GNPDA1, NEURL2, SLC75A1, DICER1, EVC2, FLNB, XPO4, GPR39, MKLN1, KCNJ8, SYT7, ATP13A5, SLC11A1, SUPT16H, MYRIP, BLTP1, AMER1, SPATA46, TDRD6, OR6F1, DAAM1, LMOD3, SERGEF, DMXL2, RFX7, TRAK1, PCDHB8, OR5M8, ZFAT, FRMPD1, PRPF8, BORA, KIF4B, VPS13C, KCNAB1, TET1, TTBK2, ADAMTSL1, YPEL5, DPP6, ANO4, SLC4A10, WWC1, ZNF142, TP53, H3C13, UMPS, OR4N4, NUDT10, PTPRD, ACAD9, CCDC183, TRIM51, PLAAT1, AKAP7, SLC43A2, NLRP13, CRACD, SERPINA7, APOBEC3A, ARG1, NLRP10, PRELID2, IRX1, PDE4C, TF, TMPRSS4, NSUN3, AUNIP, CREBBP, SLC8B1, SKIC8, ABCC1, TAF1L, COL1A2, CDS2, TEX13B, LMO3, PPIP5K2, CGNL1, IQCH, KLHL38, BCAR1, MAPKBP1, ANK3, NOS1, TARS3, ZNF404, KLHL1, API5, GRIK2, TWF1, ADAM2, BCL2L2, TMOD2, EGFR, XBP1, SLC25A11, MGA, ATP6V1B2, PAXBP1, PCDHB5, GLIS3, ZMYM3, CSF2RA, ENOPH1, EP400, PDZD2, IHO1, ESRRA, SLC22A25, ZNF648, IQCB1, NRXN1, TXNDC2, TFRC, LMTK1, SMR3A, DEPDC5, NRG2, ARID1A, ADH1B, OR4A15, DTX4, MSGN1, STARD13, CACNA2D1, USP8, USP34, HTR3E, NOL8, HPCAL1, KLHL8, XKR4, AHDC1, CUL9, CFAP61, IGFN1, DGKD, SATL1, MTERF4, ARMH3, EIF4G3, SPATA31D1, GABRB2, DTX1, KRT31, BARX2, FOXO1, IL15, HCRTR2, PCLO, SH3BP5, TRIML2, SPTBN4, ASTN1, SCN3A, RIPOR1, ILDR2, DNAJB7, SYK, COL24A1, TMEM67, LAX1, ZNF335, DZIP1L, CRISPLD2, WDR7, KCNK18, ZBTB39, LOXL4, OR4Q3, COX15, ELP1, PCDHGA5, NELFCD, HECTD1, NCAM1, S100PBP, ACSM3, FBN2, ACSBG1, NADSYN1, IFIT2, CRISPLD1, TJP1, PDE4B, ULK1, MYO1H, SSB, MPDZ, EHD1, FER1L6, RTKN2, ARID1B, LOXL1, SECISBP2L, SLC5A8, ENG, RBM25, TMEM121B, SEMA4A, AOAH, ABCA6, MCF2L2, EVX2, CPZ, HOXD13, TNPO2, MYLIP, GIMAP5, PIK3C2B, GNAI2, C4orf33, UBE2F, DISP1, MOB3A, AAK1, LRP2, SRCAP, TCF19, CAPZA3, RHOC, PLS1, LZTR1, NRG3, TIAM2, SYT4, OR8B12, KRT5, LAMC3, CDH2, OR6X1, ZNF615, MYOF, PAX4, ETV1, CLSTN1, CDK8, TCOF1, INTS9, MAP1A, ELF4, AGMAT, IL16, RTTN, ZNF57, ADH7, RIN2, ZNF768, CDH20, IPO13, TMSB4X, HDGFL2, GASK1B, KIAA1549L, MUC5B, RECQL5, SYT9, OR5AC2, NTM, FMN2, CATSPERT, TRIM50, MAGEC1, ANKRD29, FKBP15, MUC15, EWSR1, BEX3, TIA1, UBE4A, TRMT10A, PPP1R3A, CDCP1, PSMB8, ARHGEF11, SLC12A5, TRO, IFT172, GPR19, FOXP1, PREX2, OTX2, BARD1, COL7A1, AASDH, B3GALNT2, NOTCH4, CD163L1, ZNF850, UNC93A, CARMIL3, NFIX, MYOM3, SPEF2, HDAC7, ALYREF, NIM1K, PATJ, ELAVL2, CYFIP2, PPEF2, OR8J1, POLR2A, ZNF33A, INSYN1, IL9, CADM3, TAF1, OR13C3, SI, APOB, SLCO4A1, TFEB, ITPKB, H1-5, KALRN, ANKRD50, CLMN, METRNL, OR1J4, CYTIP, NECTIN1, SAMHD1, DUOXA2, MAN2A1, H1-4, RRAGC, KRAS, BMP1, LRRC8D, NEK9, ZNF507, KIF15, TRPA1, NOTCH3, MPHOSPH9, TBX15, ECEL1, EGFLAM, PRKG1, MYO16, DKK2, CHD1, CHODL, CHD5, RBFOX1, ESF1, PKHD1L1, NAV3, HGF, FBXL22, UPP2, REL, ADD1, ODF2L, YTHDC2, HECTD4, PRKD3, FAM209A, RPS18, EPHB2, LAMA1, DYRK3, MDM4, EPHA7, DUSP8, SP140, LGR4, GOLGA4, C10orf90, LGALS4, HPSE2, RBBP8, PRKG2, HAS3, ANGPTL2, GABRA3, ACTL8, TRPM6, CACNG3, DCPS, SOX3, C1QB, DOCK3, SEMA5B, SMAD3, HDHD2, PCDH15, FRYL, WNT3A, IRS4, DLEC1, GNB1, CTNNA2, KATNA1, IREB2, CECR2, FUBP1, EPHB4, SYTL4, ATF7IP, ENPP6, NUP160, DLC1, SLCO6A1, DHX37, PTPRN2, DOP1B, PGGHG, ADGRL3, KIAA1549, FAH, SUSD2, CAVIN1, KRTAP5-4, DSPP, GBP7, IDUA, PTPRM, ZNF229, GMEB2, PSD2, GPS2, LMTK3, TOM1L2, TNS1, MUC2, DCX, MED10, KRT40, EPPK1, NXPH2, TBX5, ABTB2, REG1A, RAB10, GCNA, ZNF223, RSPH3, TRIT1, LRPPRC, COL6A2, BSN, CYP2R1, CYFIP1, LRFN5, PCDHGB1, SLC35F1, UFL1, TTC7B, ELAPOR2, ACO1, CCIN, NEU1, PTK6, AKNAD1, MYO7B, TMT1A, ADGRG4, TCTA, XIRP2, CYP7B1, PVR, ZNF107, KNDC1, CACNA2D4, DLGAP4, SKIC2, OSBPL1A, OGT, DOCK6, PLEKHS1, CEP152, MUC16, PKP4, COL17A1, FFAR4, ZC3H12A, ZNF292, EGF, NRXN3, LARS1, KCNIP3, DNA2, BCHE, NDNF, GPR179, SZRD1, HNRNPD, CROCC, KLK15, SNPH, MTR, ZNF135, SIGLEC1, PCIF1, ZNF804A, RMND1, NAA11, GPC4, ADAMTSL4, SMAD7, ZNF99, ATP10A, BAHD1, HSPA1L, GAN, PRELID3A, PGAM4, KCNH1, DAO, NFKBID, KCNJ3, GHSR, DLGAP1, ACTL7A, IPCEF1, CYTH3, TATDN1, EDEM1, COL22A1, KIAA0232, METTL22, TNKS, SLC22A12, OSBPL8, OTX1, RBM48, PRRG3, RYR3, ADAMTS2, HOXC9, MYH13, CYP2A13, AOX1, ABCA2, PCDHB6, CSPG4, FMN1, TRPC7, TXNDC16, PTPN11, TBX4, ZC3H14, HERC1, SATB2, SLC39A12, NIBAN1, EPHA2, ROS1, C18orf54, MYOD1, B4GALNT2, NID1, AFF1, PCDH8, S100A7A, DSP, SMC6, TBC1D16, VWA3A, EPAS1, INHBA, CSMD3, PAPPA, CHRM3, SVIL, GRM4, HPCAL4, ANKHD1, LTBP1, ZNF493, OR11G2, KIF26A, SOFU1, DOCK1, OR10G9, KRTAP1-1, TCF20, SZT2, FRY, LATS1, KCNQ2, EGR2, MORC2, ASZ1, HHAT, BTN2A2, CMTR1, DCLRE1C, MSL3, MAPK8IP3, HSPG2, SPNS2, FREM1, PIWIL3, TTC38, ATP2C2, MED12L, MED12, SLC22A13, CCND2, MAGI2, CCDC148, PLA2G2C, FAT1, DST, DDC, PAX6, PTPRK, PRDM9, WDR47, FAM171B, INSR, PCSK5, HTATSF1, SORCS2, ZSCAN5B, ECE2, CADPS, FBXL18, KCNK13, LTK, EXOC3, NYNRIN, HEY2, ADRA1A, YIPF2, OR6V1, NBPF12, LRIT3, PPP2R3C, HELZ, SPHKAP, CD320, NCBP2, REG3G, SINHCAF, PACS1, TTN, RPP25, RBM46, ZNF365, CYP8B1, ZEB2, PTPRB, GLI2, CFHR5, PRSS12, EPS8L3, ANKRD17, BAG2, KRT80, NCAPG2, ZNF268, LCOR, UNC13C, VAT1, LRRC52, TSC22D3, TTF1, MAGEB6, WDR17, LIPI, PRKCE, TLR2, RUNX1T1, FAS, TNXB, RGMB, CTAGE6, CFAP47, GDPD5, PARD3, SNIP1, PCDHA2, IL1RAPL1, RIGI, NUP88, KIAA1755, RPS15, PCBP3, PSMD13, PCDHGB2, ADAM30, HCN1, CENPF, BAZ2A, GRID1, IKZF3, THSD7B, DIP2C, DAB1, MBD1, ST6GALNAC5, DCAF8L2, MTHFD2, SPAG11B, ARPC5, RCAN2, FNIP1, OR4A16, NEDD8, MAPDA, WAPL, POTEG, FBXO27, NOTCH1, METTL15, BTNL8, RALGAPB, STAMBPL1, SEMA6C, CMYA5, PLXNB2, MFAP3L, PLEKHA5, SPOP, AXL, EDN3, PHACTR3, DGKA, HS6ST2, NFASC, ZRSR2, DDX60, SERPINA6, PPFIA2, PRKCSH, CNGB1, MATR3, FSHR, CMKLR1, PLXNC1, ARHGEF40, ADH6, PDE6C, SLC12A6, TRIM63, MPRIP, SCG2, ADCY6, F5, CDH4, CDC42BPA, KRT38, USP26, SFR1, RIPOR3, SEMG2, GC, RNF114, DNAJC16, LCTL, LRRIQ3, SF3B1, HFM1, PDIA4, FBXO38, STK11IP, TFDP3, ATXN1, ZNF804B, NEK5, DYRK1A, DDX55, PPP1R7, MED13L, PCDHB1, RHOBTB1, NIPBL, OR9G1, ZNF441, ZIM2, TUBGCP3, ZNF548, AR, SETX, YAF2, TANC2, PCGF1, MORN5, STK36, SGK1, KCNMA1, FZD3, PDIK1L, OGDHL, CDK13, IQCK, BTG1, DIPK2B, DDR2, FUT9, PRSS36, PCDHGA2, IKBIP, TNC, SEC14L5, SPECC1, LPA, FCGBP, PDZRN3, CHD2, PDIA5, TENM1, ALPK3, IP6K2, NINL, CDHR2, AP1M2, DCLK1, CDC27, ZP4, ATP5MF-PTCD1, MUC6, AZU1, EGR1, OXR1, ZFHX4, DMPK, THSD7A, LRP11, NCF4, SCN8A, GTSE1, ADAMTS12, ADCK2, TMEM200C, TRAF2, IQGAP2, NRK, CLIP4, PPP1R9A, CFAP65, TMEM26, MMRN1, CARD11, CDC25B, BBS4, NHS, MATK, PTGS1, FGA, NRIP1, RIN1, NRXN2, LDHD, SPATA18, BIRC3, FOXR2, BRINP3, PTGFRN, ERBB4, ZNF222, TMEM170B, NDST4, WNT5A, SLC22A1, SRPX2, SYT14, CNTN3, GPRASP2, OR6C4, CATSPER1, PHF20L1, ATXN3L, ANGEL1, MINDY4, QRICH1, TLK2, MYRF, PGM2, MYL3, BPIFC, CD53, EIF3I, ERC2, PML, WDR88, NT5E, DMXL1, CR1L, EIF4E3, SPIDR, PIR, OTC, SMARCB1, OR8J3, LRRN1, CEP126, EYS, SNX13, TOMM40, SACS, OR56A4, DDOST, SLC4A3, AIM2, PIK3CA, KANK4, COPS4, SH3TC2, UNC5B, ZNF324, FAM3C, ATG101, PLG, CHAT, HMCN1, TCIM, IKBKB, IGSF9, GOLT1A, MORC3, RCN1, ERGIC3, PLXDC2, NGFR, H3-3A, CNTN5, PCDHB14, CD36, OR10S1, POLR1A, ZNF350, BMAL1, COL6A3, FASTK, JMJD1C, CDS1, IFNA16, PTPN14, OR8I2, DNAH9, IFT74, RBFA, LRRC75B, CRISP1, TRPM3, HDDC3, SCML2, SPATA31E1, U2AF2, ZNF704, SNX31, CMTM8, MAGEC2, SPDYE1, ZNF660, SLC24A2, RACK1, RNF182, GLP2R, SPTBN1, MYH14, TCL1A, CHST14, RORC, CHD7, F2RL2, PAPOLG, ATP10B, KRT6A, IGSF8, GRIA2, ZNF112, PCDHA5, GTPBP1, HDAC5, IL9R, IL20RA, WDR38, ADGRF5, ITIH5, SLITRK2, PCDHB11, CHEK2, HMGCLL1, PSD, BMPER, LYPD6B, HUNK, EDARADD, CORO2A, PDE7B, DOCK11, NLRP8, TRAF3, COL11A1, AVPR1A, PCDHB2, CFH, NAP1L2, ADCYAP1R1, ZFAND4, ATP8B4, ADAMTS4, BNC2, ZFC3H1, SORBS1, DPP3, HBB, EPG5, KHK, ERCC4, PLTP, KIF1B, PCDH10, ARMC12, TLR4, TRAPPC11, OLFML3, IQGAP3, GPD1, CACNA1B, MEPCE, ANKRD30A, CADPS2, ABI1, SNX18, SESN3, ALG13, TBC1D3F, KIAA1614, ABCC10, TPO, MMD2, POM121L12, PCDH20, DDX5, SOCS3, SCN10A, SLC16A12, ACKR1, RBM15, RNF19B, LRRC42, CABLES1, FLG, RNASE4, ITPRID2, GABRG3, DUSP9, ASXL2, ZCCHC17, TMPRSS15, OR2L8, MADD, DCAF4L2, LINGO2, MAST2, DPY19L2, NSD2, XPO1, WNK3, USH1G, LY75-CD302, CACNB1, PRKCB, PSD4, SNRPN, SULT1C4, BCOR, TAX1BP1, ARAF, ZNF208, ANAPC2, TENM4, DDX28, PCCA, TOMM70, CCDC180, ERCC6L, FREM2, SYNM, PPIL3, USH2A, PPP4R4, KLHL9, PSKH2, NFATC1, SEMA3A, DHX36, CCDC80, ABCG4, SACK1B, PSMD10, CDH18, CNTN6, KCNH5, EXOC3L2, SLITRK1, NSMCE3, DNAAF4, FADS1, MYC, SPPL2C, ITPRIPL1, ZSCAN31, HEATR5B, PUS10, SYNE2, RET, SLC4A1AP, LRRIQ1, PLEKHH2, POLR3B, ZNF462, GPR151, TGOLN2, TRPC3, HAS1, FBXL6, FAAP100, MROH2B, DRC1, ARRB1, LRP6, NRG1, BPIFB3, FBXW7, PCSK1, PHEX, IGSF10, TEX13A, EIF4A1, FASTKD3, ADGRV1, EP300, GRIN2A, OR7G1, FREY1, MRPS9, KRT33B, ADCY2, CNOT3, KIT, LYST, CRNN, CAGE1, MEI1, CACNA2D3, EML5, ACSF2, SLCO3A1, POT1, AP1G2, ENC1, GIMAP1, DNAH17, PAQR5, ZNF488, PPWD1, CHD8, PCSK6, MYT1L, KRT71, IL18BP, ABCA12, POLR1H, ACYP2, SPAM1, OR10A2, INPP4B, GRIK4, SBF2, ZSCAN30, ZNF205, MSH3, ZFPM2, COL4A6, IQCJ-SCHIP1, RASGRP4, ADAMTS15, CSMD1, NOVA1, TMTC3, INSC, MSRB3, ERCC6, BAIAP2L1, GSTA3, SLC13A1, DNAH2, ZDHHC4, EZH2, UST, NUAK1, ZNF644, PITPNM3, TBC1D4, ITGA11, TSPYL1, TMF1, PLXNA4, EVC, MED23, OTOF, SIGLEC9, ADTRP, MAP1B, KRT17, RP1, KBTBD3, SYNE1, GTF2IRD1, FAT3, ITGB8, DSCAM, IQUB, ZNF334, ZNF766, BRD8, PCNT, CD5L, SERPINA4, LRP1, CYP7A1, CD22, SLC30A3, CLASRP, ABCA9, ZNF230, OXSR1, AKNA, YLPM1, TNFRSF10A, OR1C1, DNAH3, MCM10, ANKRD36, MYO5B, CCDC185, DNTT, ERN1, DDX3X, CCDC27, SCNN1B, GRIN2D, RASGRF1, TSTD2, ADAMTS17, PRDM4, PLCB2
Column: NIHMS715090-supplement-Supplementary_Table_10.xlsx-CCF_DP_clustering-Hugo_Symbol
Caption: Supplementary Tables 9 & **10**

Genes (11): TP53, BRAF, IKZF3, POT1, SF3B1, NOTCH1, ATM, ZMYM3, SAMHD1, KRAS, DDX3X
Column: NIHMS715090-supplement-Supplementary_Table_10.xlsx-deep_seq_evolving_clone_TP1-Hugo_Symbol
Caption: Supplementary Tables 9 & **10**

Genes (327): GYS1, HLA-DRB1, SPATA24, KCNA2, ACAT2, CD99, DISP2, FLNB, TRIP10, SIT1, CD5, ROGDI, MTHFSD, FA2H, OR52H1, BSPRY, ACLY, RIPK3, GANC, HCLS1, APOL1, PRRG2, CSK, ILK, ZFAT, PHEX, TSPAN5, CES4A, TCEAL8, F10, LPL, SIGLEC5, ATOX1, OR13J1, PIGR, GJB7, CCDC28B, PARP15, PLD1, HLA-DPA1, CD27, COTL1, MEI1, HLA-DQB2, SUSD1, HYAL3, PAQR7, RAB11A, CHMP4A, GRN, AIFM1, SLC35C1, WDR87, ICAM5, TPP1, GMDS, HLA-DRB5, DCAF11, WDR77, COPG2, TSEN15, NIBAN1, PGM1, GSTZ1, CPA5, NKAIN4, SPN, PLEK2, TP53I3, TMEM64, FCGR3B, PMVK, CDK5, LTK, PDZD11, RYR1, ANP32A, BMERB1, PLEK, CAPN1, SIX5, GLRX3, REM1, TLR7, SLC35A4, PROX1, MSN, CHMP2A, NUBPL, FZD1, PARVG, VDR, NUCB1, SHISA3, LASP1, CNP, APOBEC3G, TNFRSF10C, SERPINF2, TOP1MT, AP1M1, PRCP, CYP2J2, FLOT2, VARS1, APOC2, BTBD19, ANKLE1, KCNK9, MSH4, MVP, SNAPC3, VASH2, HACD4, MYO1D, MYO18A, NAV1, CR2, RPS6KA1, MAN2B1, CXCR1, PPCDC, OGG1, TIGIT, EML2, GBP2, VWA3A, MAMSTR, TLN1, RASGRP4, NDUFAB1, CIBAR2, PPM1M, ZNF33B, NOMO1, RNH1, CNTNAP1, UBA1, QPCTL, ADGRG7, CNN2, L1TD1, HIBCH, IZUMO4, AHNAK, BCL2L14, PARP3, HIVEP3, CRYZ, VPS35L, NMRAL1, MOSMO, WNT2B, CTPS2, PARN, ECE2, NDUFB6, WDR54, PPARA, ZNF445, GM2A, GLB1L, IFI35, CAVIN1, HLA-DMA, HMOX2, LBH, POLD2, CTTNBP2, WDR11, TBC1D24, PSME2, PPM1J, FCRLB, SNCAIP, GNAI2, UNC45A, UBFD1, ZNF69, EEF2K, RETREG2, SERPINI1, HK1, CSRP1, PLA2G4C, PDE6G, CCDC22, SAMD9, FIBP, MEST, CPT1A, GNAZ, DAZL, LIMD1, MAGEF1, CAPG, CACNB4, LAG3, MAP4, LGALS1, MAGI1, COX5A, MPP2, LCP1, MAP3K13, CTSC, SYNGR4, CASTOR1, KLRC2, ATP6AP1, YIF1A, ABCA6, HLA-DOA, IRF5, CKMT2, ANXA6, FUCA2, ZBTB7B, VWA5A, DHDDS, PGCKA1, MZB1, CAPN14, ERH, RBBP4, CORO1B, APOBEC3C, ALDH18A1, LHX2, DGLUCY, STPG3, G6PC3, TPST2, TMEM106A, PSMC5, NLRC3, SPR, GLB1, DPYSL2, ABAT, GRINA, UBE2L6, FCGR2B, SLC38A5, UBL7, PKHD1L1, HLA-DQA1, SAMD10, ARMCX6, BTNL8, WNT9A, SNAI3, TRIB3, VOPP1, TIMM8B, FCRLA, NAT14, SAMD9L, UGT2B15, CXCR2, ENPP2, SIRPA, DPP4, KRABD2, ASAH2B, ABCC4, PIP4P2, PTEN, HMBS, MAN2B2, PAPSS1, DPPA3, SND1, AP2M1, ZNF382, SNX29, CISD1, TNFRSF8, TNFRSF1B, OPTN, ST6GALNAC6, ACTR3, HLA-DRA, FGD2, DUSP29, RASGRF1, ACY1, TTLL1, CLEC4C, ZBTB32, NOC2L, FBXO46, SMTN, IL2RG, SLC35B2, SAMD11, TP53I11, MSLN, COL4A5, AFAP1L2, FAM89B, CCR4, NRG4, ABCC1, LPXN, RUVBL1, CPNE3, OSBPL5, PDE6B, PCGF3, CEACAM1, PTK6, EHD3, PCSK1N, SCHIP1, CCR10, TLR9, ZNF710, ALG1, CD53, TUBA4B, C1orf216, ACTB, CTSZ, MTCH2, PLEKHO1, CA6
Column: NIHMS715090-supplement-Supplementary_Table_4.xlsx-differentially_expressed_genes-Unnamed_0
Caption: **Supplementary Table 4**

Genes (15): C11orf87, RDX, CUL5, ARHGAP20, POGLUT3, NPAT, EXPH5, C11orf65, ACAT1, POU2AF2, SLC35F2, ATM, ZC3H12C, FDX1, DDX10
Column: NIHMS715090-supplement-Supplementary_Table_6.xlsx-Focal_del_genes_conf_99-11q22_3
Caption: Extended Data Fig. 5, Supplementary Tables 5 & **6**

Genes (309): PCMT1, NMBR, FUT9, CNR1, FAM162B, PHACTR2, AK9, TFB1M, HIVEP2, STX7, RARS2, ZBTB2, SGK1, HECA, RAET1E, TAAR8, TRDN, RNF217, CENPW, ASF1A, AHI1, ENPP3, NHSL1, GPR63, IYD, RNF146, SERINC1, SLC60A2, FAM184A, RWDD1, CLDN20, MAP3K5, UFL1, SLC22A16, HINT3, ARHGAP18, STXBP5, SYNE1, METTL24, PLAGL1, ARMC2, BCLAF1, GTF2H5, MTFR2, SMIM8, RNGTT, ENPP1, MTHFD1L, LYRM2, RFX6, EPM2A, ORC3, LIN28B, GPRC6A, CEP85L, HEBP2, IL22RA2, L3MBTL3, ULBP2, FBXO30, SUMO4, AIG1, EPHA7, GPR6, SF3B5, TNFAIP3, LRP11, CEP162, DSE, IL20RA, MCM9, QRSL1, SRSF12, CCN2, SHPRH, RRAGD, AFG1L, CCDC28A, TAAR2, LTV1, TBX18, FBXO5, COQ3, MAP7, SMPDL3A, RPS12, MOXD1, RWDD2A, DDO, OSTM1, GTF3C6, PTPRK, ZNF292, AKIRIN2, FBXL4, TUBE1, PNRC1, PPIL6, NT5E, PREP, OPRM1, VIP, HACE1, SLC35F1, GRIK2, RSPH4A, UBE3D, FOXO3, UBE2J1, PLN, FAM229B, CNKSR3, ZDHHC14, WASF1, GOPC, GABRR1, SNX3, GINM1, ADGB, TBPL1, SERAC1, SNX9, DOP1A, ZUP1, SLC35A1, ALDH8A1, C6orf58, FAXC, KPNA5, RMND1, TPD52L1, VNN2, NUS1, MANEA, SLC2A12, TAB2, BEND3, THEMIS, SPACA1, KATNA1, TAAR6, VTA1, NDUFAF4, MTRF1L, TMEM242, LATS1, ARG1, AMD1, TSPYL1, SLC16A10, HBS1L, OLIG3, ADAT2, MARCKS, UTRN, TENT5A, OR2A4, TSPYL4, RTN4IP1, MAN1A1, ANKRD6, ASCC3, SASH1, MICAL1, NT5DC1, ECHDC1, GRM1, TPBG, SESN1, CEP57L1, ROS1, USP45, PRDM13, CYB5R4, BCKDHB, SLC35D3, RAB32, CFAP206, POU3F2, HDDC2, PRSS35, HS3ST5, TAAR1, EPB41L2, PEX3, ABRACL, MTRES1, SCML4, ULBP1, TRAF3IP2, SIM1, ZC3H12D, SYNJ2, RFPL4B, DCPH1, PEX7, REPS1, CALHM6, PPP1R14C, SOBP, BACH2, SEC63, TXLNB, MDN1, CCN6, ESR1, TMEM244, MYCT1, FUCA2, FYN, VNN1, ARFGEF3, NOX3, ZBTB24, CALHM5, PM20D2, PERP, CDC40, POPDC3, POPDC1, GJA10, RSPO3, PLEKHG1, TBC1D32, NKAIN2, ME1, SAMD3, MMS22L, IFNGR1, SYNCRIP, CCNC, TAAR9, EYA4, SLC18B1, RAET1G, MCHR2, HEY2, TCF21, GJA1, HDAC2, NR2E1, LAMA4, COL10A1, LAMA2, ULBP3, PPIL4, NCOA7, PDSS2, HSF2, CDK19, CGA, KIAA0408, ECT2L, SAMD5, ZC2HC1B, PDE7B, CALHM4, VGLL2, PKIB, PNISR, FABP7, FRK, PBOV1, REV3L, ATG5, NUP43, MTCL3, RGS17, DCBLD1, TMEM200A, AKAP7, MYB, UST, GJB7, TIAM2, KLHL32, FIG4, C6orf163, TRAPPC3L, CCDC170, TULP4, CTAGE9, IBTK, ARID1B, RIPPLY2, RPF2, TAAR5, GABRR2, CITED2, SCAF8, FHL5, SNAP91, STX11, TRMT11, MAP3K7, AKAP12, CASP8AP2, IPCEF1, PGM3, PRDM1, RAET1L, CLVS2, SMPD2, CD164, HTR1E, ADGRG6, MRAP2, SNX14, MED23
Column: NIHMS715090-supplement-Supplementary_Table_6.xlsx-Focal_del_genes_conf_99-6q21
Caption: Extended Data Fig. 5, Supplementary Tables 5 & **6**

Genes (15): XPO1, FANCL, TMEM17, PUS10, FAM161A, BCL11A, PEX13, USP34, CCT4, PAPOLG, DEMA1, SANBR, B3GNT2, COMMD1, REL
Column: NIHMS715090-supplement-Supplementary_Table_6.xlsx-Focal_amp_genes_conf_99-2p15
Caption: Extended Data Fig. 5, Supplementary Tables 5 & **6**

Paper: PMC4815041
